Paper: PMC7861200
Gene lists read by software from the paper's tables and supplementary files (Rummagene). Names were converted to human gene symbols, whatever the organism studied; row order is not kept.

Column: fgene-11-613520.nxml--Gene
Caption: sequence between GF-L and RCC-L ranged from 92.5% for COI to 100% for ATPase8 (**Table 3**)  Pairwise comparisons of mutation rates and homologies among nucleotide sequences encoding mitochondrial proteins in GF-L, RCC-L, KOC, BSB, RCC, and GFND1ND2COICOIIATPase8ATPase6COIIIND3ND4LND4ND5ND6cytb
Genes (12): MT-ATP6 MT-ATP8 MT-CO1 MT-CO2 MT-CO3 MT-ND1 MT-ND2 MT-ND3 MT-ND4 MT-ND4L MT-ND5 MT-ND6
